Source: Rummagene, which extracts columns of genes from supplementary tables. Genes are given as human symbols even where the study used another organism, and not in the table's order.

Genes (10): AP5B1 ATG2B ATP13A2 BLOC1S1 COMMD2 DENND10 SNAPIN TBC1D9 VPS28 WASHC4
Column: 41467_2024_55052_MOESM1_ESM.pdf-3-Protein_Name

Paper: PMC11868546
